Source: Rummagene, which extracts columns of genes from supplementary tables. Genes are given as human symbols even where the study used another organism, and not in the table's order.

Genes (43): BATF, BCL3, BCL6, BHLHE40, CREB1, E2F1, E2F4, E2F6, EBF1, ERG, ETV1, ETV6, FOXA3, FOXM1, GATAD1, IRF1, JUN, KDM5B, KLF1, KLF9, KMT2A, MAZ, MIXL1, MYC, NFE2L1, NFYA, POU2F2, RARA, SMAD1, SMAD3, STAT1, STAT3, TBX21, TCF3, TCF4, TEAD3, TFAP4, THAP11, YY1, ZBTB26, ZBTB7A, ZNF143, ZNF574
Column: NIHMS981071-supplement-Supp_Table_18.xlsx-Supp_Table_18A-GTRD_annotation

Genes (7): CTCF, FOS, FOSL2, GABPA, RELA, RFX5, TAF1
Column: NIHMS981071-supplement-Supp_Table_19.xlsx-Supp_Table_19C-TF

Genes (11): BCL11A, CTCF, E2F1, ELF1, ETS1, FOS, IRF1, RAD21, SP1, TAF1, TBP
Column: NIHMS981071-supplement-Supp_Table_9.xlsx-Supp_Table_9A-TF; NIHMS981071-supplement-Supp_Table_10.xlsx-Supp_Table_10B-TF
Caption: TF binding annotations against each of the 46 traits in turn (Table 1 and **Supplementary Table 9**)

Genes (9): BCL11A, CTCF, E2F1, ELF1, ETS1, FOS, IRF1, SP1, TBP
Column: NIHMS981071-supplement-Supp_Table_9.xlsx-Supp_Table_9C-TF
Caption: TF binding annotations against each of the 46 traits in turn (Table 1 and **Supplementary Table 9**)

Genes (10): BCL11A, CTCF, E2F1, ELF1, ETS1, FOS, IRF1, SP1, TAF1, TBP
Column: NIHMS981071-supplement-Supp_Table_10.xlsx-Supp_Table_10A-TF
Caption: regions driving the association (controlling for LD and co-localizing genes; Methods) (Table 1 and **Supplementary Table 10**)

Genes (65): ATF2, BHLHE40, CCNT2, CEBPB, CEBPD, CHD2, CREB1, CTCF, E2F1, E2F4, E2F6, EBF1, EGR1, ELF1, ELK1, ELK4, EP300, ETS1, FOS, FOSL2, FOXA1, FOXA2, FOXM1, FOXP2, GABPA, HDAC1, HMGN3, HNF4A, HNF4G, IRF1, IRF4, JUN, JUND, KDM5B, MAFF, MAFK, MAX, MAZ, MXI1, MYC, NFIC, PAX5, PHF8, PML, POU2F2, RAD21, RBBP5, RCOR1, RELA, REST, RFX5, RUNX3, SAP30, SIN3A, SMC3, SP1, STAT3, TAF1, TAF7, TAL1, TBP, UBTF, USF1, YY1, ZBTB7A
Column: NIHMS981071-supplement-Supp_Table_7.xlsx-Supp_Table_7A-TF
Caption: associations of which 30 were robustly tissue-specific in our conditional analysis (Figure 4 and **Supplementary Table 7**)

Genes (19): CCNT2, CEBPB, CEBPD, CTCF, E2F1, E2F4, FOS, FOSL2, FOXP2, HNF4A, HNF4G, JUN, JUND, MAFF, MAFK, MYC, NFIC, STAT3, TAL1
Column: NIHMS981071-supplement-Supp_Table_7.xlsx-Supp_Table_7B-TF
Caption: associations of which 30 were robustly tissue-specific in our conditional analysis (Figure 4 and **Supplementary Table 7**)

Genes (59): ATF2, ATF3, BATF, BCL11A, CCNT2, CEBPB, CEBPD, CHD2, CREB1, CTCF, E2F1, E2F4, E2F6, EBF1, EGR1, ELF1, ELK1, ELK4, EP300, ETS1, FOS, FOXA1, FOXM1, FOXP2, GABPA, HDAC1, HMGN3, IRF1, IRF4, JUN, JUND, KDM5B, MAX, MAZ, MXI1, MYC, NFIC, PAX5, PHF8, PML, POU2F2, RAD21, RBBP5, RCOR1, RELA, REST, RFX5, RUNX3, SAP30, SIN3A, SMC3, SP1, STAT3, TAF1, TAF7, TBP, USF1, USF2, YY1
Column: NIHMS981071-supplement-Supp_Table_17.xlsx-Supp_Table_17A-TF
Caption: signed annotations besides TF binding annotations, in the Supplementary Note (Supplementary Figures 10–14 and **Supplementary Tables 17**)

Genes (58): ATF2, CCNT2, CEBPB, CEBPD, CHD2, CREB1, CTCF, E2F1, E2F6, EGR1, ELF1, ELK1, ELK4, EP300, ETS1, FOS, FOSL2, FOXA1, FOXA2, FOXP2, GABPA, HMGN3, HNF4A, HNF4G, IRF1, IRF4, JUN, JUND, KDM5B, MAFF, MAFK, MAX, MAZ, MXI1, MYC, PAX5, PHF8, PML, POU2F2, RAD21, RBBP5, RCOR1, RELA, REST, RFX5, RUNX3, SAP30, SIN3A, SMC3, SP1, STAT3, TAF1, TAF7, TAL1, TBP, USF1, YY1, ZNF143
Column: NIHMS981071-supplement-Supp_Table_17.xlsx-Supp_Table_17C-TF
Caption: signed annotations besides TF binding annotations, in the Supplementary Note (Supplementary Figures 10–14 and **Supplementary Tables 17**)

Genes (48): ATF2, CCNT2, CEBPB, CEBPD, CHD2, CREB1, CTCF, E2F1, E2F4, EBF1, EGR1, ELF1, ELK1, ELK4, ETS1, FOSL2, FOXA1, FOXP2, GABPA, HDAC1, HMGN3, IRF1, IRF4, JUND, KDM5B, MAX, MAZ, MXI1, MYC, NFIC, PAX5, PHF8, PML, POU2F2, RBBP5, RELA, REST, RFX5, RUNX3, SAP30, SIN3A, SP1, STAT3, TAF1, TAF7, TBP, USF2, YY1
Column: NIHMS981071-supplement-Supp_Table_5.xlsx-Supp_Table_5A-TF
Caption: at per-trait FDR<5%, representing 107 distinct TF-blood cell type expression associations (Figure 3a and **Supplementary Table 5a**)

Genes (5): ELF1, MAZ, RELA, REST, RUNX3
Column: NIHMS981071-supplement-Supp_Table_5.xlsx-Supp_Table_5B-TF
Caption: at per-trait FDR<5%, representing 107 distinct TF-blood cell type expression associations (Figure 3a and **Supplementary Table 5a**)

Genes (73): ATF2, ATF3, BATF, BCL11A, BHLHE40, CCNT2, CEBPB, CEBPD, CHD2, CREB1, CTCF, E2F1, E2F4, E2F6, EBF1, EGR1, ELF1, ELK1, ELK4, EP300, ETS1, FOS, FOSL1, FOSL2, FOXA1, FOXA2, FOXM1, FOXP2, GABPA, HDAC1, HMGN3, HNF4A, HNF4G, IRF1, IRF4, JUN, JUND, KDM5B, MAFF, MAFK, MAX, MAZ, MXI1, MYC, NFIC, NFYA, NFYB, PAX5, PHF8, PML, POU2F2, RAD21, RBBP5, RCOR1, RELA, REST, RFX5, RUNX3, SAP30, SIN3A, SMC3, SP1, STAT3, TAF1, TAF7, TAL1, TBP, UBTF, USF1, USF2, YY1, ZBTB7A, ZNF143
Column: NIHMS981071-supplement-Supp_Table_5.xlsx-Supp_Table_5C-TF
Caption: at per-trait FDR<5%, representing 107 distinct TF-blood cell type expression associations (Figure 3a and **Supplementary Table 5a**)

Genes (48): ATF2, BATF, BCL11A, CCNT2, CEBPB, CEBPD, CHD2, CTCF, E2F1, E2F6, EBF1, EGR1, ELF1, ELK1, ELK4, EP300, FOS, FOSL2, FOXA1, FOXM1, GABPA, HDAC1, IRF4, JUN, JUND, KDM5B, MAFK, MAX, MAZ, MXI1, MYC, NFIC, PHF8, PML, POU2F2, RAD21, RBBP5, RELA, RUNX3, SAP30, SIN3A, SMC3, SP1, STAT3, TAF1, TAF7, TBP, YY1
Column: NIHMS981071-supplement-Supp_Table_5.xlsx-Supp_Table_5D-TF
Caption: at per-trait FDR<5%, representing 107 distinct TF-blood cell type expression associations (Figure 3a and **Supplementary Table 5a**)

Genes (47): ATF2, CCNT2, CEBPB, CEBPD, CHD2, CREB1, CTCF, E2F1, E2F4, E2F6, EBF1, EGR1, ELF1, ELK1, ELK4, EP300, FOS, FOXP2, GABPA, HMGN3, IRF1, JUN, JUND, KDM5B, MAFF, MAFK, MAX, MAZ, MXI1, MYC, NFIC, PAX5, PHF8, PML, POU2F2, RBBP5, RELA, RFX5, RUNX3, SIN3A, SP1, STAT3, TAF1, TAF7, TAL1, TBP, YY1
Column: NIHMS981071-supplement-Supp_Table_5.xlsx-Supp_Table_5E-TF
Caption: at per-trait FDR<5%, representing 107 distinct TF-blood cell type expression associations (Figure 3a and **Supplementary Table 5a**)

Paper: PMC6202062
